Source: Rummagene, which extracts columns of genes from supplementary tables. Genes are given as human symbols even where the study used another organism, and not in the table's order.

Genes (19): FERMT1, TRIM22, G6PC3, MVK, FOXP3, IKBKG, STXBP2, RIPK1, TNFAIP3, GUCY2C, SLC37A4, CD55, NLRC4, ITGB2, TTC7A, SLCO2A1, XIAP, DOCK8, NPC1
Column: diagnostics-15-00831.nxml-Table_2-Genes

Paper: PMC11988757
